Source: Rummagene, which extracts columns of genes from supplementary tables. Genes are given as human symbols even where the study used another organism, and not in the table's order.

Genes (16): EIF3A, ELAVL1, FMR1, FTO, G3BP1, G3BP2, HNRNPA2B1, HNRNPC, IGF2BP2, IGF2BP3, PCIF1, RBM15, WTAP, YTHDC1, YTHDF2, YTHDF3
Column: main.nxml-Table_1-Gene_Name

Genes (40): ANXA8L1, APOOL, ARMCX3, BAX, CD300LG, CD82, CPNE1, CRABP2, CTSZ, DPP7, EPB41L2, EXPH5, GLB1, GOLGA7, GP9, GSPT2, GULP1, IDO1, JAM3, KMO, LGALS3BP, NEK7, NOS3, NOTUM, PARM1, PHLDA2, PHLDB2, PPFIA1, PPIC, PRDX4, PYCR1, RAB11FIP1, RPLP1, S100A8, SF3B1, SOAT1, STK24, TUBB2B, VKORC1, XPC
Column: main.nxml-Table_2-Gene

Paper: PMC11098837
